Paper: PMC4263295
Source: Rummagene, which extracts columns of genes from supplementary tables. Genes are given as human symbols even where the study used another organism, and not in the table's order.

Column: dsu024.pdf-2-Chromosome
Genes (6): C7, C9, TWF1, C3, C4A, C2
